Paper: PMC11234820
Gene lists read by software from the paper's tables and supplementary files (Rummagene). Names were converted to human gene symbols, whatever the organism studied; row order is not kept.

Column: SC-015-D4SC00422A-s001.xlsx-Δ-IrPPQ-vs-Λ-IrPPQ-Gene_Name
Genes (38): WFIKKN1, OXLD1, FBLN1, FDFT1, ZNF451, ARL6, APOH, SNRPE, TAF12, COL18A1, VTN, HSPG2, CNTLN, ARC, STK3, PLG, MT1X, ECD, TPPP, OR5AC2, TFPI2, HLA-E, PRPF40B, ZGRF1, STC2, PRKAB1, F2, STX11, CCN1, SDC4, FAAP100, GC, H1-5, CCP110, TIMP1, ZBTB40, STON2, HBD
